Paper: PMC6084326
Gene lists read by software from the paper's tables and supplementary files (Rummagene). Names were converted to human gene symbols, whatever the organism studied; row order is not kept.

Column: BIT-114-1495-s002.docx-0-Gene
Caption: Supporting Table S1  Click here for additional data file
Genes (151): GABRA4 PLXNC1 B3GALT2 STAT5B KCNN3 RABGEF1 RAB22A PRKCE SLC6A20 SELL PRLR SCYL2 ZNF85 OPHN1 BCL7A IL21R MOG TEAD1 AKIRIN1 FOXK2 MEF2A CNKSR2 MAPK9 REV3L SREK1 HERC4 NR2C2 LGALS8 CCDC93 KSR1 OSM SNAI2 SIM1 LONRF2 CHD9 RPS6KB1 PRNP UNKL PPFIA2 NELL2 GDE1 NFATC1 FBN2 HACD1 KCNK10 TXK TRMT9B AKAP1 SNTB2 AMMECR1L SHMT1 ASPHD2 IQCK SP4 DUSP10 STRC SCOC PEX3 FAXC LHX8 E2F7 SCN1A RBBP5 SLC1A2 SDS ZNF200 WDR26 SP3 ATP1B1 LPP C1R RIMS2 TADA3 MYRIP PAX6 SRSF3 MAP7 TRPM1 ZDHHC3 KCNJ3 MARCHF5 ADAM17 TIMM29 UBN2 PLXDC1 NSL1 FRA10AC1 EDIL3 TVP23C MTDH SLC25A3 BAGE4 NOS1 FMN2 NDUFV3 ZFX PHF20L1 DUSP16 RAD18 PCBP2 TNFRSF9 SULT1C2 ARID1B CCL20 ZNF445 GRIN2A OXTR RFX6 XPO4 RAB3GAP1 SCN3A INSR SEMA3D PTPRM UQCR10 MYO9B PCDH9 ZNF681 SMU1 CDK6 CFAP97 SLC5A3 NTRK2 RNF6 ATXN7 NSG1 PRDM1 TRIM2 RHOU NRXN1 ZNF81 ST8SIA1 PDE6C XKR5 BMP4 TCTA DAB2IP PJA2 TRIP13 AKAP5 RAPH1 PCDH19 PSMD12 ALS2 PNN TOGARAM1 ACTC1 SLITRK4 MEIS1 NKX2-2 AMOT
